Paper: PMC3656924
Source: Rummagene, which extracts columns of genes from supplementary tables. Genes are given as human symbols even where the study used another organism, and not in the table's order.

Column: pone.0064139.s006.xlsx-PCR_Conditions-Table_S2_Details_of_PCR_conditions_and_primer_sequences_for_the_DNA_methylation_analysis; pone.0064139.s006.xlsx-Primers-Assay
Caption: were amplified using the PCR conditions and primer sequences specified in the supplemental information (**Table S2**)  Details of PCR conditions and primer sequences for the DNA methylation analysis. (XLSX)  Click here for additional data file
Genes (9): C1QTNF6, CDH1, ESR1, FHIT, MGMT, PTGS2, RARB, RASSF1, SOCS3
